Source: Rummagene, which extracts columns of genes from supplementary tables. Genes are given as human symbols even where the study used another organism, and not in the table's order.

Genes (2399): NUDT19, MRPL45, EHBP1, JOSD1, CFAP157, COA5, C2orf72, ADRA2B, MGST1, GSTM4, HOXA11, SOX5, KIF5A, YIPF4, OSBPL1A, GPN3, KEAP1, ZNF492, LRWD1, GCSH, SLC27A2, GTF3C3, PCSK4, SPIN2B, G2E3, IMMP2L, UROC1, SLC44A1, SWI5, C20orf144, TMEM25, DBF4B, ARL13B, CLDN6, ADAM11, PIK3R2, ECSIT, TSPAN18, RHBDD3, NCBP2, TTC21B, STRAP, FDX2, CKB, PSME3IP1, SELENOH, CIAO2B, PPP1R14A, TIMM8A, MLNR, TXNRD2, IFT57, TYW5, ROMO1, RGSL1, RABEPK, RGPD2, CERS1, NKAIN4, DIRAS2, MLF2, DDT, TARBP1, GDPD1, TPD52L1, GON4L, ACD, IFI27L2, GPR149, GIT1, EEPD1, BEST4, PTH2R, CDCA3, C2orf80, MRPS28, PRKRA, CACNG2, JPH3, NTRK2, AKR1B1, SLCO1A2, OSTC, ARL6IP6, CA5A, MZT1, PRR7, NENF, POLR2D, MTIF2, CDC123, GTF2A2, AHSA1, ABCC1, OTOS, CFAP97, DERL2, URB2, NFS1, ARHGAP44, PTPRD, TNK2, DYNC2LI1, BET1, BRAT1, NPTX1, MTFMT, GPALPP1, CTAGE9, CNNM1, DPY30, PRKAA1, SLC35F3, HIP1, UCKL1, C5orf22, ADSL, PKD1L2, NIPSNAP1, PDCD10, TCFL5, TRIM9, DSCC1, UNC80, NEFM, GSTM1, YEATS2, FLYWCH1, C4orf17, DYNLT2B, TOMM34, AIFM2, KRAS, SLC50A1, MED30, GLI2, PPT1, KLHDC8A, ANXA10, ERICH5, ADD2, PRPSAP2, DDX39A, METTL22, CPSF4, TMPRSS9, NDUFAB1, MAD2L1, KCNH8, MS4A15, TLX1, GTF2E2, NDUFB5, RAB40AL, CLBA1, CFAP68, MYH11, FZR1, NDRG4, FAM20B, RANBP1, VPS72, ADAM23, MAP4K3, PPP1R16A, SYT14, MKRN3, TFAP4, NKAIN2, SMO, BZW2, DNAH10, FZD3, ACR, MRPS23, SOD1, DDX55, DPH7, MORN2, ERGIC2, SCARB1, MRPL30, CPT1A, NUDT17, POU6F2, OR52E6, ACTR3B, WNT5A, NRCAM, KRTCAP2, TET1, SP3, KCNJ4, MRPL47, FZD6, GOLIM4, DPP10, ADISSP, LMAN2L, SLC25A48, SMG7, SKP2, AKR1C4, MNAT1, CTU2, CTH, ARMC2, WDR75, CCNY, CDC6, NME1, IMP4, ALDH3A1, OR11H4, MAP4K2, AMN1, VIL1, UQCC6, MARK1, XPO5, VAX1, INTS2, BAIAP2L1, ALDH1A1, C1QTNF12, AARS1, GDPD4, TPRKB, ALDOC, CLEC19A, REX1BD, TSLIG1, HPD, XRCC6, MLXIPL, DCAF12L2, CREB5, CTU1, ATP6V1E2, STRBP, GALNT14, SLC35D3, KLF14, SBK1, IPO8, VWA5B2, BCAS4, NT5C1B, PELP1, NAT16, TYSND1, C19orf73, ZDHHC1, GDI1, RXFP4, XPA, PIGH, CERK, SLC25A33, ANKRD54, LANCL1, RASSF9, TUT1, CTAGE6, TBC1D7, SLC35G3, ZC3H8, PAK1IP1, DNAAF9, SLC35B1, NEMP2, CLEC18B, WDR74, SFRP5, INTS13, PIGW, SLC2A11, ADCY8, CCNE1, NUBPL, UBL4A, HOXC8, H4C16, TMEM260, VAMP4, SPTA1, GTF3A, IGF2BP3, CRCP, PACSIN2, SOCS2, SLC33A1, VWDE, PLA2G10, POLR2J, CBX2, NUDT21, SUPV3L1, SULT2A1, RPL39L, GPRC5D, UBXN2A, PEMT, ZNF174, RNF181, RALB, RAB40B, CNTN5, SNUPN, KHDC1, ERICH1, COLGALT2, TLK1, ADCY3, CACNA1B, RARS2, CCNT1, HEBP1, GNB1L, IFT56, TOM1L1, PVALB, POLR2K, MISO1, SHISA6, DNLZ, NAB2, POTEB, RAB6B, GPN1, SYT1, PGAP1, ZCCHC12, SLC9B1, PELI2, SKIC8, GABRG1, VMA21, SLC6A8, ENO2, NAXE, HAPLN2, GLA, PPAT, XXYLT1, HS3ST5, LRRC23, UBE2S, TUBB4A, OTOP1, ODR4, SV2A, BANP, CSPP1, DDTL, HSPE1, RUVBL2, CKS1B, SERGEF, TUSC3, UQCC2, UNC50, ZNF121, ST3GAL3, PRKRIP1, VGF, SC5D, SMIM24, ADSS2, SLC18A3, NUFIP1, RO60, BCHE, GLRA2, PPP1CC, H2AC14, ZNF273, ALG10, GULP1, KLHDC4, RPP21, MGAT5, CHCHD3, STARD7, MERTK, FAM133B, SNU13, ENY2, ZDHHC19, ULBP1, PLAAT3, ZNF670, GPHRA, S100A5, MRPL11, TBX19, NUP93, MMP15, TFB1M, PCCB, GPR83, ODF2, UNKL, ASF1A, LAPTM4B, AOC2, NANP, CPA2, STXBP5L, ZNF286A, CCDC169, DAP3, PPP1R35, SNF8, ZDHHC9, WASF1, CHCHD5, NT5DC3, ZFP41, ADRA2C, MSI1, PSMB4, SCN8A, MAGOHB, ZNF594, UFSP1, CHLSN, JAKMIP2, RBM34, R3HDM1, ATP5MC1, SLC38A11, PAH, INAFM1, KLHL7, IARS2, ZNF746, FAXC, DYNLT2, GPR160, FLYWCH2, ARL6, DDRGK1, FGFBP2, NEUROD2, PNPLA3, FAM43B, RCN2, TOP1MT, ZBTB41, NMB, RNF112, FIS1, RPL38, LSM4, DERA, SUMO2, CCT4, CELF5, NDUFA9, H2AC25, LRRTM4, GADD45GIP1, KICS2, GNL1, POLR2H, FOXI3, TIMM9, RBAK, FRAS1, TSPAN13, C12orf60, COQ3, BAIAP3, HHEX, MDH2, NLE1, RPL30, GTPBP3, HAS3, C11orf87, WNT9A, HNRNPLL, LHFPL3, TXNL4B, PAK2, CHODL, CKS2, TRAP1, FNTA, LRP1B, RTP1, SNCB, MOSMO, NUP155, SMIM29, SPOCK3, MAPK10, ZFAND1, VAX2, QRFP, HYAL3, PGP, ZNF12, RALGAPA1, CCNB3, C1orf56, PSMB3, ANP32A, HSPE1-MOB4, RXYLT1, RPS18, LGR6, POLR1B, FECH, ELP2, UBE2T, NFE2L2, FIP1L1, CCDC152, CACHD1, TBL1X, BOD1, RPL35A, EIF3E, AP2M1, PRMT1, SYNGR4, DARS1, BDNF, EPOP, ANKAR, TDRD1, ZCCHC3, MAK16, SMYD5, TNNI3, ODAD3, COX16, ENTPD6, GPATCH2, RBMX2, KRT20, GNG4, VARS2, MCHR2, TRIM45, COX7A2L, KNOP1, POLR2F, POLRMT, CBX1, STOX1, MMAB, SNCA, XPOT, COXFA4, CDK4, RPL31, AKR1B10, RSL24D1, CYP26C1, UQCRB, DDX10, ARL16, FAH, ADAMTS20, MDGA1, LKAAEAR1, HAT1, YWHAE, NONO, SLCO3A1, EEF1G, COX20, TMEM145, CRYBB2, PTGES3, SLC16A13, PTMS, SDF2L1, AHCTF1, ADIPOR2, OST4, SAMD12, SYT9, NDUFAF4, NUDT13, DCUN1D1, IFT22, EEF1E1, ERICH6, NEIL3, NGDN, RPA3, RPAP3, KBTBD6, GFER, DNAJC30, SNX25, KAT2A, MAPKAPK5, KAT8, MPP4, CPSF4L, LYRM1, BTBD2, SPZ1, ZNF579, TBCE, REEP6, DZIP1L, RIMKLA, TDP2, PDCL2, TRIB3, ATP2B1, PTCHD1, CPNE8, BRDT, MRPS14, INTU, PCYT2, ANAPC1, COQ10B, CCDC87, LRP6, LCLAT1, CCNT2, RNF13, C11orf86, POM121, MRAP2, PAM16, HDAC4, ARMC10, TSPAN7, RPL39, PGLYRP2, ZNF738, AKR1C8, COX6C, SDCCAG8, LRP5, RTL8A, ENTPD3, PTCH2, SERHL2, TMEM191C, DHRS4, YARS2, KRTAP3-1, ARHGAP8, TRMU, GABARAPL1, DHRS4L2, TMEM120A, MRPS11, ARTN, TTL, DPF1, PNPLA5, PARL, LRP4, PFN2, AEBP2, TSEN15, ETNK1, KCMF1, ZNF263, INHBE, BEND7, SNRPD1, DKC1, LSM2, NAMPT, ZDHHC11, H2BW1, UBE3D, IFT46, ASPNAT, NDUFS8, STX1A, C12orf57, APEX1, C17orf75, NOP56, MAP1B, CARD11, TAS2R20, CES1, JADE3, EIF4EBP1, POLR2G, SHH, IL1RAPL2, ABCC6, TAF5L, APLP1, CHAT, IDH1, SMS, SLAMF9, ZDHHC2, PCID2, CPNE2, NAP1L2, MED12L, HIC2, CALB1, NKX1-2, PSMC1, MRPL51, TMEM158, NPR3, MAGEF1, ERVMER34-1, CYP2W1, GET4, CHD1L, PSAT1, NGRN, NIT2, TBPL1, RPF2, GPI, CLDND2, MAEL, RAP1GAP2, VDAC3, NYAP1, DMRT3, SDHAF4, FASTKD1, TRPM3, GSTT4, PRR18, CTRB1, DCUN1D5, CATSPERT, CBY2, MIS12, MFF, CD55, PPP2R5A, CERS2, RSPH6A, HK1, MEGF9, NDUFS6, NUP42, TMCC2, GPX2, PRDX6, ATF2, TMEM221, BRMS1L, ITLN2, CALY, DNAJB11, RBBP5, POM121C, PLXNB3, RPS21, NKAP, MUC6, SIX3, LYPLAL1, TTC5, VEGFA, ACBD6, WDR5, RPL26, VN1R1, RNASEH2B, SLC26A5, JMJD6, TXN2, B9D1, PCDHA9, EIF1, HAUS7, LRRC8D, PUS7, THRB, FBXL13, SPINDOC, RPL41, TFB2M, PLEKHA1, TTLL7, ATOH7, RPL10A, ADORA2B, MAP2, NEU1, TSKU, LYRM4, POR, WFIKKN2, CTRB2, TRMT61B, NTAQ1, MAGT1, PMM1, VSTM5, CFAP20DC, TBL2, HEATR4, RPS5, SLC67A2, TMEM17, UBR3, SOX12, NMD3, CDR2L, WNT7B, TRABD, BAG2, DNAH14, EIF2A, SORCS3, KCNQ5, KRTCAP3, TMEM106B, DUSP12, ATP5MC2, CNPY3, PSMD3, ZNHIT1, POMC, KCNE1, PTCD1, OSER1, ETV4, PNPT1, SPINK1, ABCB6, SNRPF, CRYAA, CYC1, RAP1GAP, DLX6, POTEF, B4GALNT4, SLC37A4, NXT1, MOK, NDUFB9, CFAP74, NUDT11, HDGFL3, FGF21, THOP1, C22orf39, CFAP92, RIT2, EIF5, RAC3, UGDH, CTAGE15, SAMTOR, C16orf95, DIPK1C, AFMID, FBRSL1, KLHL13, GABRA5, OR6C70, GPC3, PSMD4, GMPS, SLC26A3, PHOSPHO2, PLEKHA3, LONRF2, CNTNAP2, NDUFA13, HAX1, ATP5MJ, XKR3, FBXO15, PIGY, MCRIP2, MRPS7, SCTR, GABPB1, CASKIN1, FOXM1, USP36, NRN1, AZIN1, PSMG3, GLOD4, C6orf15, MRPL10, COX5B, NTPCR, UBXN4, SLC25A32, SLC16A14, ANAPC11, NRXN2, MPPED1, VPS37D, RPL23, CHMP4A, DNAJB7, PMF1-BGLAP, THOC5, CDC45, HSCB, NSUN5, COPS3, COX4I1, PET117, IRS2, H1-4, RAB4A, TARBP2, COG2, DDHD1, PYY, TAF6, C8orf76, CLCN2, ERP29, PLA2R1, DCAF6, SLC30A3, TRMT61A, HOGA1, MRPL2, TYW1B, VRK1, TPI1, PGD, C16orf90, WDR17, SEMA6D, MRPS17, PTCD3, FBXO16, EFNA1, SLC35G5, UGT1A5, WDR54, IFT52, ZNF74, UTP4, CNIH1, GCFC2, KCNK12, CCNA1, CHCHD10, TUFM, KLK2, PPP1R1B, PCK2, CMBL, ECE2, RAD51D, KRTAP19-5, TMEM202, PMPCB, GON7, SLC47A1, MAPK15, CGREF1, CDK5R2, NAA16, LHX5, RPL8, TTC14, SLC6A13, NDUFB2, UGT1A10, TP63, MZT2B, COMMD4, CBX4, IFT38, AADAC, THEM4, ZNF680, SAMD5, WDR88, MTERF1, TCF3, GRIK4, C2CD4A, MRPS24, ATP5MC3, PEG10, MOGS, CAMKMT, BUD31, C1QBP, GDAP1, TRAPPC6A, RPS19BP1, LARP1B, USP39, AMMECR1L, ERCC2, CMC2, YDJC, CYP51A1, METTL26, CBX3, ZNF696, FREM2, KRTAP19-1, GPR3, IFT70A, COP1, CMTM8, ATG5, SEC62, EIF4A2, FSCN2, ZNF669, ERCC3, PYCR2, COX7A2, PAIP1, WDSUB1, FOXL2NB, BRAF, NCAPH, UGT1A6, COMMD7, RRP15, GRM1, NPM3, NRG4, CLEC2L, ST13, ZDHHC4, RRN3, PPP1R2B, HSF2, AIFM3, TCEA1, GNAZ, C2orf76, BIRC5, DHCR7, SINHCAF, COLEC10, NMUR2, TMEM170A, TMEM218, FGF19, CYP4F8, MS4A10, HSP90AA1, H2AC20, MTHFD2, GPR37L1, GCLC, CDKL1, GUCY2D, SLC35D4, METTL27, IL31, TET3, HDDC3, ZNF771, SRSF12, THAP11, LY6G6F, WDR12, DCUN1D4, SAMM50, KCNG1, ALDH8A1, TMEM97, STK26, UQCRFS1, ILF2, EPRS1, FBXO30, CCNJ, EMD, COCH, RPS20, PPIG, PLEKHH2, TMEM14C, DGKH, C1orf35, MFHAS1, DLD, CRYBB3, MRPL12, HTRA2, LRRC69, SLC1A5, ZNF593, DNAJC25, CWC22, MRPL35, SPC25, TMEM74B, IGFL4, KCNK1, PRKG2, SNX27, FBXO27, EPHX1, ZNF639, ISCA2, CLASP1, DMRT2, ORMDL1, OPRK1, ZC3HAV1L, FASTKD3, ALDH3A2, SUPT3H, LY6G6D, GAST, SOX2, AIRIM, SLC12A9, ZNF48, WBP11, COX8C, CDADC1, RBBP8, ERAL1, CDH8, FOXH1, ZBED8L, IMMP1L, SIPA1L2, PDP2, GCAT, CT45A5, CMTM4, CEP290, ENTPD8, SDK1, THOC1, EFHC1, GCNT2, ANKRD30BL, NDUFAF8, BCL7C, ARL4A, FAM153A, BEX1, FTL, HSD11B2, DIAPH2, DUXA, EPS8, AIFM1, SEMA4G, OSGEPL1, DDIT3, NDUFA11, STPG3, H3C2, ALS2, TMTC4, BIK, FOXA2, UTP18, ORC4, CHRNA5, HSD17B8, GABBR1, TBC1D31, COMMD6, C2orf81, DCAF13, CYP4F2, GFPT1, ODC1, XRCC2, SCUBE3, SNRPA1, HSPBP1, LPCAT3, H2BC13, IAH1, SMYD3, CRNKL1, H2BC26, SCN9A, LRP12, FH, SMARCB1, LOC391322, CCKBR, TRMT6, XPNPEP3, CABYR, SRRM3, TUBAL3, SLC5A2, UQCC3, EFCAB10, FLOT1, SOST, ATF4, SVOP, CIBAR1, ZFAND2A, MCAT, HMBS, PRDX3, SLC5A4, SESN3, BSND, LMBR1, TUB, NDUFB7, TAS2R46, CHAC2, CREG1, RNASEH2C, PANX2, PRPF4, KANSL3, LGSN, PFKFB4, WIZ, SLC12A8, SPG21, ADGRL3, PRSS50, NKD2, PSMC2, FRA10AC1, LSM7, CHCHD7, CRIPT, RAD54B, SNX5, CLPP, BTBD16, UGT1A7, CYSTM1, NAE1, KCNMB2, TIMM29, NUDT14, NECAB2, NOP58, FAM185A, DCAF17, DNAH2, METTL23, COPS6, GSTM2, NOL11, AHCY, CELF6, GTPBP10, FOXA3, TNFRSF18, CA14, DCC, PTGR1, KLK15, THUMPD2, PHB2, SEPHS2, KLRG2, FADS6, BEX5, TTC27, MRPL40, GSTA2, FOXB2, C19orf53, ABCC5, RPA4, PES1, SYCP2L, FLAD1, SLC25A15, PLAAT2, AKAP8, CNST, HOXD13, PCNX2, CCDC126, PIGF, TACO1, PON2, KIAA0319, SNRNP27, DHX34, IMPACT, NUDT1, TBC1D22A, OXCT2, CTAGE1, SNRPD2, SLC20A2, DHX9, DUSP19, SIAH2, OR6C3, MAZ, SLC67A1, JAKMIP3, CRYGB, PDE11A, GHRH, PYCR1, MPP3, ACP1, ZNF664, TIMM50, DLGAP1, EMG1, DARS2, PPP1R1C, WDR27, OSBPL6, MTNAP1, AMZ2, AADACL2, MAFG, COPS9, KCNMB3, MRPL3, GPC1, LNPK, EARS2, FKBP4, LRP8, ATPSCKMT, DACH1, TMEM67, TGDS, SEC61A2, ASB3, DGKE, ADAM20, EDA, MATCAP2, PCBD1, OTUD7B, UAP1L1, FZD7, ALG8, SLC35G1, XAB2, ORC2, CHGA, CCDC169-SOHLH2, YY1, RPL37, PCGF1, VCPKMT, TIGD1, ZNF3, NDUFV1, GFRA3, UTP23, FABP4, LYG2, ATP4B, NUP88, CFAP20, FAM216A, KCNH1, PAQR3, KIAA1549, CCZ1B, NPW, CPLX2, NOL10, RADIL, ATP4A, MRM1, TLK2, ATRN, TRMT2A, THADA, PDCD5, TSEN54, WIF1, PAPPA2, DYTN, CACYBP, PLCB1, TMEM223, SLC4A5, CT45A1, SF3B5, PTGR2, EFNA2, CLPSL2, HEATR1, ZNF385C, CA7, CNTNAP5, RPL22L1, NUCKS1, POP5, RPLP1, SCRT1, ABI2, ARHGDIG, RMND1, POTEH, PIGC, HKDC1, SPRN, BRI3, EPCAM, COX11, PTCH1, ALKBH1, FAM3C, GHSR, PLAG1, SAT2, SCRN3, CILK1, PROZ, MTERF3, WDR4, CAMKK1, VANGL2, PCSK1N, WSB2, FKBP1B, ZP3, CCDC136, PLK5, ADH7, NDUFB10, CCT6A, BARX1, ATP2B3, DNASE1, TMPRSS6, SULT4A1, SIVA1, PTOV1, NME2, TGM4, MRPL4, HNRNPA3, STC2, CHRM3, SLC16A5, QTGAL, A4GNT, FGFBP3, NPAS1, MRPL58, SPATS2, TFRC, TRIP13, TASP1, PDCD2L, GSR, FADS1, BBS5, CALCB, ABHD3, ZNF280C, CFAP36, ZNF146, LBR, PIR, DMAC2L, ZBTB26, MRPS21, MPV17L, ZNF883, ASNSD1, NIPA1, SENP2, EFCAB11, PGRMC1, METTL2B, RBIS, NLN, PDE5A, SMURF1, MIX23, NELL1, MRPS9, AGBL2, SPIN2A, HAP1, CCDC134, EIF1B, MLC1, SDF2, SYT3, POP7, MAP6D1, ABCC3, NR0B1, ANKRD39, RPLP0, DHX35, RNF187, PLEKHA5, STK38L, RMC1, F2, TMEM116, RHEB, PACC1, DPCD, CTCFL, GATA4, COX19, COA8, METTL16, PLD6, SLIRP, ME1, RAD23A, TMEM177, ANAPC10, EPS15L1, POMZP3, TOMM22, TOMM40, SIRAL2, GABRA2, STEAP1, C9orf78, C4orf51, ALYREF, IGFBP2, MSTO1, CIAO1, GJB7, AKR1C1, TATDN1, CDKN3, NQO1, ZNF343, XPO1, ZC3H15, ELAVL1, DUS4L, AARSD1, ASPH, NUP35, DDR1, GALNT13, RUMY4, FAM131C, PRKX, ACTR6, OBI1, CSNK2A2, ATF1, CBR1, LIG3, TMTC1, DGCR6, ADAM7, SYN2, TMTC3, ARMC7, EIPR1, SOSTDC1, TM4SF4, MRPS16, GSTO1, FBXO41, SLC48A1, ACAT1, PLA2G4A, MTFP1, GATAD1, TAS2R31, CCT7, SNRPG, SPP1, TMEM151A, MRPS26, MORC1, STK31, IFT27, PDK1, ABCC8, FOXL2, ZNF675, DCTPP1, AKR1C3, METTL5, BRD7, LGALS4, ESPNL, IPO9, SLC5A12, DDC, TMEM60, ASPSCR1, NOL12, RPS15A, ASB13, FBXL4, SPMAP2, BRS3, CNIH4, OSGIN1, RUMY1, DLX5, HOXD4, FDX1, OR5M11, TBC1D4, GLRX5, FXR1, HIF3A, GAL3ST1, CCL26, SFXN1, APC2, FAHD2B, SLC25A36, SLC25A13, UGT1A4, GARIN5A, PYDC2, RNASEH1, INPP5A, SENP3, AQP11, RPL7, LRFN1, BLMH, C1orf53, QRFPR, EGLN1, MRPL42, DDX47, DDX18, CIMIP2C, CCDC59, RTRAF, OR11H6, FXN, ZNHIT3, AGPS, JTB, HOXA10, GRB10, WDR3, ARID3A, RALYL, TMEM185B, MRPL38, UTP25, REEP2, DISC1, ANKRD63, TIMM10, CALHM3, GSTA4, STK32B, GSTM3, ZNF652, TRIT1, HOXA13, NUF2, PUS1, ABCF3, OLA1, CYP26A1, RPS27A, SETD6, SAMD15, TXNDC12, DPY19L2, UGT1A9, SLC39A4, MRPS5, TKT, ETV5, ANKRD13B, UBA2, ZSCAN21, KLHL29, HNF4A, HSD17B1, TMEM161A, LAMA1, BRD4, HOXC12, SFT2D3, HDAC2, MYT1, TUBA3C, G6PD, DLL3, UBE2Q1, KCNG3, URI1, ATP5MF, SDHD, SSC4D, FAM86B2, PPAN, TOMM7, HPN, HHLA2, POTED, OR7A5, EMILIN3, ZNRF3, CCNQ, EBPL, LANCL2, PMS2, TCF15, TUBGCP4, PLCXD2, THAP5, CHP2, RAE1, PMS1, RPL37A, RGS8, ESCO1, KIF21A, PLCH1, MBIP, ERGIC3, VBP1, CCDC85A, PRORP, PTRH2, BTG4, TMEM14B, PCDH19, ZNF419, TMEM191B, ENTREP3, SSB, CNNM4, PRDX1, SNRPE, SFXN4, IPO4, RPL27, RPL23A, RND2, USP5, NFU1, L2HGDH, DVL3, SLC22A31, RINT1, SLC6A3, PHF14, SRSF9, AGPAT5, CABP7, UGT3A2, TIMCC, MEST, TAS2R13, RASL10B, GPR63, LEFTY1, NECAP1, KRTAP5-1, PIK3CA, RNF7, ATP8B3, C21orf91, LONP1, RFXAP, CFDP1, TKTL1, GJB1, FSAF1, SPAST, NOP2, NDUFA1, NOTCH3, FSIP2, CYP4F11, RFNG, RPL13, TREML4, ADCY10, PHF5A, NOM1, MORC2, METTL1, XTBD1, LPAR2, BRIX1, SDHAF3, HPRT1, U2SURP, HMGA1, GNA13, DDX50, H2BC15, ANGPTL3, PELI1, LPCAT4, MRPL53, INHBC, ZMYND8, CTXN1, TMED4, C16orf46, ABHD2, HDDC2, DPM3, CPN1, RPL36A, SLC25A1, FGFR2, PRR5, PRSS21, FLVCR1, MSI2, RPS19, ANAPC13, MPV17L2, DHX36, PRELID3B, TBL1XR1, SELENOT, TXNRD1, CEP295, DHODH, PIPOX, PAK5, PSMD11, PRDM12, MRPL36, TBC1D30, HDAC10, CCDC144A, KPNA2, DBF4, CT45A6, OR6C2, CDC73, RADX, AKR1C2, TYW1, MIEF1, CEBPG, RAB5IF, FKBP3, PCDH15, HDHD5, MIPOL1, RLBP1, KIAA0753, NUMBL, GPC5, DPY19L4, CISD2, METAP1D, FOLH1, SHISAL2B, NIPSNAP2, NKX2-1, DNM1L, RGL3, SRPRB, ELOVL6, GRB14, MZT2A, C12orf76, SPATA2L, OR7C1, POLR1H, RAB40A, ATP6V1B1, MRPS12, PSMA3, ABCA4, SAAL1, RBM19, POTEG, EXOSC7, NTHL1, NQO2, CD9, CUTA, PDIA2, RPN1, QSOX2, DNAAF2, CDIPT, FGF13, POLDIP2, TBX5, MRPL33, SLC13A5, GAL, EN1, CASK, SNAP91, TIMM17A, MYEF2, SLC29A2, AGBL5, PTGER1, PCBP2, CRKL, KRR1, ATXN10, BRSK2, CLNS1A, HHIPL2, SLC7A8, UXS1, RPS29, MKKS, ABHD1, LRPPRC, TKFC, GLI1, CPSF3, B4GALNT3, IARS1, MTX2, GRIK2, CERS6, RFXANK, RPS3A, TMEM68, SIX2, TUBE1, ADO, POGK, MICOS13, MRPL52, EIF3K, AKAP8L, RANGRF, UQCR10, SLC9A5, BORCS5, SPSB2, C1D, TAF4B, COX6B1, SRXN1, RHBDD2, KRT18, EIF3L, NAA38, PHLDB2, CISD3, CCDC38, LTAP1, ABCG2, MRPS30, BUB1, SLC25A17, DSG2, SELENOO, TSN, UGT1A1, GAMT, ILF3, POLR1C, COPS7A, SLC30A8, AFP, GOLT1B, DNAJC2, CLDN20, PHACTR3, ZNF277, RTN4R, UBE2O, PEX5, GRIN1, SNAPC1, KHDC1L, IFRD1, ZMYM5, DEFB126, DUSP9, NICOL1, MIA2, RP9, HMGB3, ZFP64, ELOB, C17orf107, RAD21, RCC1L, HRG, HSPD1, NRARP, KCNE3, PSPH, CFAP53, POLR1F, PPM1G, HSDL1, SLC19A1, WDCP, PHKB, ZRANB3, RFX4, CCDC167, MAGI2, PNO1, HACD3, ACKR3, MRPS35, GAPDH, CNNM2, TRMT11, INSIG2, FAM169A, DIABLO, SNAP47, ENOPH1, FAM131A, TOMM20, DYNC1I1, CLDN8, PLCB4, BID, CDH24, LSM14B, NIFK, C1orf226, NOS1, TMEM14A, MRPS33, NME4, ITPKB, ORC6, EYS, PFDN4, SIRT5, PIGM, RPAIN, EIF2B5, POP4, CCDC91, RPIA, POLR2C, NUP133, NEUROG2, C2orf69, RPS6KC1, BABAM1, CYP4F3, SCN2A, B3GAT3, PCDHA11, SLC3A2, MOBP, PRELID2, SNX17, SRP9, OSGIN2, PLPPR1, GLI4, UST, LTO1, BEND4, MDGA2, ATG101, RUMY2, GPNMB, TMEM123, BCL7A, SCAND1, KIF14, SEC14L4, HEY1, IGF2BP1, INTS8, UCHL1, EIF2D, CENPV, PDAP1, NDUFB1, SEH1L, GGCT, EXOSC2, GALNT8, NXPH4, CLDN19, PCSK9, CHD5, BHMT, LRRC73, RNF103-CHMP3, CABP1, NSMCE1, ARL8A, CHEK2, NGB, DDX49, BAALC, TMEM9, ZNG1B, EPO, SET, IQCH, TUBG2, SLC7A11, DGUOK, PTDSS1, DIPK1B, PRELID3A, RUVBL1, RAB3B, ANKRD18A, NLK, ETFB, SPR, PIBF1, ZCRB1, MAPK12, ANKRD7, STXBP4, EXO1, PCYT1B, SLC38A6, HILPDA, B4GALNT1, VKORC1L1, NT5DC2, RIPPLY2, SLC30A10, KRIT1, CDCA7L, C10orf90, BUD23, OPA1, YAF2, TMEM38B, DHPS, OR56B4, CHST7, HIBADH, KCNN1, ZNF26, LSM10, AXDND1, HES7, TERF1, MYO15A, PPP1R3G, KLHL12, DVL2, METTL2A, RBM8A, PAICS, MRPL24, CEP20, UNC119, MAPRE3, ALB, C8orf33, TMEM186, MALSU1, TSLIG2, CRYGC, NEIL2, MATN2, PREB, RAB15, PDX1, BCAN, DNAJC19, SPATA22, C1QTNF9B, CAPN11, DGKG, COLEC11, PPP1R13B, ORC5, ZNF703, RPS6KA6, GRPR, NCKAP1, IFT43, PDXP, DPH5, RFT1, EXOC6, TUFT1, PDCL3, CLDN12, MFN1, BMPR1A, TIMM44, MOAP1, LYSMD1, ZNF18, B3GALNT2, RASL11A, ADAP1, BBS2, HSPB9, CCNB1IP1, FZD10, TRPM8, FAHD2A, ENTPD2, MRPL55, TIPRL, TMEM267, GEMIN2, FBL, ZNF202, NDUFC2, TTC8, ADAM17, ACTL6A, PFDN5, TBX4, CENPN, TMEM81, SP8, DHX33, NUDT3, TRPM1, RGS6, ABCC2, RNF24, RIMS4, CARM1, UQCR11, BFSP1, UGT1A3, FTH1, TAF1A, AP4S1, GFM1, TGIF1, GTPBP4, LSM5, PSMD14, OR56A5, CRMP1, SULT1A2, NOS1AP, CACNA1I, LRRN2, FBN2, FNDC10, TTC9B, FGFR4, FAM234B, GAPDHS, TM2D1, TSNAX, CAVIN2, SLC25A11, DUS3L, TALDO1, NKX2-8, SUMO1, POU3F3, E2F6, RPS10, CCDC138, RIT1, AADAT, TYW2, THSD7B, SMARCA5, PYGB, SSRP1, LSG1, IVD, WDR43, SMIM26, PKHD1, ANKRD16, KISS1R, TFAM, LRP3, DNAJC10, BOLA3, UBE2E3, SNRPB, RTBDN, C17orf100, PDCD2, REC114, RPS7, ASNS, NPSR1, PAK1, MTA1, IMMT, SPRY2, FXR2, CEBPE, TM4SF1, GPR161, ALG3, GNPAT, POLG2, PFDN2, ZMYM2, CCZ1, TATDN3, B4GALT3, MRPL19, C15orf61, USP14, CAPN12, USE1, TBX2, KPNA4, ORC3, RNF2, PAPOLG, GSN, RYK, CD320, DRG1, SIX4, TOR3A, PHB1, ENDOV, GSTO2, SLC29A4, PNN, NKX2-5, CRLS1, SOCS7, FASTKD5, NKRF, RPL24, BAMBI, PRKCI, SPATA46, METTL21A, SNORC, STMN4, C11orf71, POLD2, ANKS6, GCLM, SHMT2, LOXL4, DLEC1, HNRNPU, HOXB8, CDK5RAP2, ADGRL1, DPH6, PPP1R2, LRRC43, PHEX, ZFR, CEBPZ, NT5C, EPHX4, GSTZ1, PHGR1, WNT8B, RRP7A, SELENOI, NECAB3, LDHB, FXYD4, CBX8, ISL2, SULT1A1, KDM3A, DCXR, CHCHD2, ABHD4, RPL19, PSME4, CEP55, EIF2AK1, NODAL, NAT9, GPHB5, RCOR2, HGFAC, UCK2, CAGE1, SLC39A5
Column: pgen.1008250.s011.xlsx-DESeq2_Classical_Genes-Unnamed_0

Paper: PMC6657958 (part 3 of 4)
